Source: Rummagene, which extracts columns of genes from supplementary tables. Genes are given as human symbols even where the study used another organism, and not in the table's order.

Genes (19): ADH6, RDH13, PHOSPHO2, ADH4, DHRS4L2, RDH11, RDH10, HSD17B6, DHRS3, RDH8, BTD, PDXP, DHRS9, RDH12, SDR16C5, DHRS4, RDH16, ACP1, PPOX
Column: spectrum.00519-24-s0002.xlsx-Sheet1-Unnamed_9

Paper: PMC11536995
